Source: Rummagene, which extracts columns of genes from supplementary tables. Genes are given as human symbols even where the study used another organism, and not in the table's order.

Genes (259): AAK1, ACBD6, ACKR3, ACSBG1, ACSS1, ADCY8, ADRB2, AGTRAP, AHR, ALDH3B1, AMN, AMPH, ANGPTL4, ANTXR1, ANXA1, APBB2, APRT, ARRDC3, ASB16, ASMTL, ATF5, ATL3, ATOH1, ATP8B3, BLVRB, BMAL1, CACHD1, CAPZA2, CAV2, CCDC74A, CCL17, CD160, CD8A, CDC42EP1, CDK2AP2, CDKN2D, CEBPB, CFAP44, CHAC1, CILP2, CLDN1, CNIH2, CNN3, COL12A1, COL5A1, CRAT, CRB2, DCXR, DDX54, DGKB, DIO1, DLX1, DNAJB5, DOP1B, DSEL, EFNA5, EIF4E1B, EIF4EBP3, ELFN1, EPHA3, EPN1, EPN2, ESRRA, EXOC3L1, FAM131C, FAM13B, FAM174B, FASN, FBXL7, FBXO27, FCRLB, FGFR4, FIBIN, FKBP1B, FLG, FLNC, FLRT2, FMNL3, FRMPD2, FRY, FSCN1, GABRB2, GFPT2, GHR, GNAI1, GOLIM4, GPNMB, GPR155, GREB1, GRIA2, HDAC9, HES1, HES6, HLX, HMGA1, HPD, HS3ST3B1, HSD11B1L, HSPA2, HSPB6, HSPBP1, HYAL1, IL1R1, IL6R, IMPA2, INKA2, IRS2, ISOC2, ITGA5, KANK3, KCNA6, KCNH2, KCNH3, KDM4B, KISS1R, KLF15, KLHL29, KYAT1, LAMC3, LIN7A, LPAR3, LRATD1, LRG1, LRRTM4, MAP1B, MCCC2, MEGF10, METTL25, MFSD6, MLPH, MMP14, MMP16, MMP17, MYDGF, MYEOV, NCAM2, NDST3, NDUFS8, NEK5, NEURL1, NHLRC3, NHP2, NKD2, NMB, NOS3, NPAS1, NPNT, NR4A2, NWD2, NXPH1, OAS3, PARP14, PAX1, PBX3, PCDH17, PCDH19, PDE9A, PER1, PER3, PEX10, PHACTR1, PHKA1, PIM2, PLD6, PLIN4, PNCK, POPDC1, PPFIA2, PPM1J, PPP3CA, PRKCH, PROCR, PRR15, PRR16, PYCR1, PYGL, RAB27B, RAB3A, RAB3B, RADIL, RANBP2, RAP2B, RARRES2, RASA3, RASD2, RASGRP2, RBM47, RCBTB2, RETREG1, RHBDL3, RHOBTB3, RIMS1, RNASE1, RNF103, RNF145, RNF43, ROBO2, RORB, RPAP2, RPUSD1, SCAMP5, SCD5, SEC31B, SEMA3C, SERPINI1, SH2D5, SI, SLC16A7, SLC1A5, SLC25A1, SLC25A22, SLC39A8, SLC3A2, SLC41A2, SLC4A10, SLC7A8, SMIM29, SMPD3, SOD3, SORBS2, SPACA6, SPDEF, SPHK1, SRRM4, STAB1, STARD8, STXBP4, SYT4, TENM1, TENT5C, TERT, TLE4, TMEM120A, TMEM53, TRDN, TRPS1, TSC22D3, TSPAN12, TSPAN33, TTC7B, TYSND1, UBE2S, UNC13A, VAMP1, VCX, VCX3A, VCX3B, VCY, VCY1B, VILL, WIPF3, WIPI1, YIF1B, ZBTB45, ZFP3, ZNF224, ZNF235, ZNF594, ZNF606
Column: NIHMS2138842-supplement-Supp_Table-1_3.xlsx-Sheet1-SYMBOL

Genes (513): AAK1, ABCA1, ACADL, ACBD6, ACKR3, ACSBG1, ACSM3, ACSS1, ADAMTS1, ADCY8, ADCYAP1, ADGRL3, ADRB2, AFF3, AGTRAP, AHR, AJM1, AKAP12, ALDH1A1, ALDH3B1, ALOX15B, AMIGO2, AMN, AMPH, ANGPTL4, ANTXR1, ANXA1, APBB2, APLN, APRT, ARHGAP24, ARHGAP6, ARL2, ARMC12, ARRDC3, ASB16, ASMTL, ASNS, ATF5, ATL3, ATOH1, ATP1B1, ATP2B1, ATP8B1, ATP8B3, BAMBI, BBC3, BBLN, BCAT1, BLTP1, BLVRB, BMAL1, BMP6, BORCS6, BTG2, C17orf107, C1orf116, C2orf92, CA8, CACHD1, CACNA2D1, CALB2, CALCB, CAPZA2, CAV1, CAV2, CCDC141, CCDC159, CCDC74A, CCL17, CD160, CD8A, CDC42EP1, CDH2, CDK18, CDK2AP2, CDKN2D, CEBPB, CERK, CFAP44, CGREF1, CHAC1, CHN1, CHRDL1, CHRNA2, CILP2, CKMT1A, CLDN1, CLGN, CNFN, CNIH2, CNKSR3, CNN3, CNTN1, COL12A1, COL5A1, COL9A3, COLQ, CORO6, COTL1, COXFA4L2, CRAT, CRB2, CRISP3, CRYBG1, CSMD1, CSRNP3, CTSH, CX3CL1, CYP1A1, CYP4V2, CYP51A1, DBI, DCXR, DDIT4, DDN, DDX54, DGKB, DHRS3, DIO1, DIRAS2, DLX1, DLX3, DMD, DNAJB5, DOCK10, DOCK11, DOK6, DOP1B, DPY19L1, DSEL, EEF2, EFNA5, EIF4E1B, EIF4EBP1, EIF4EBP3, ELAPOR1, ELFN1, ELL2, EML6, ENC1, EPHA3, EPHA4, EPN1, EPN2, ERV3-1, ESRRA, EXOC3L1, FADD, FAM107B, FAM111A, FAM131C, FAM13B, FAM174B, FAM222A, FASN, FAT4, FBXL7, FBXO27, FCRLB, FGFR4, FIBIN, FIGN, FKBP1B, FLG, FLNC, FLRT2, FMNL3, FN1, FRK, FRMPD2, FRY, FSCN1, G6PC3, GAB1, GABRB2, GADD45G, GALNT10, GALNT3, GDNF, GFPT2, GFRA1, GHR, GLYATL1, GNAI1, GOLIM4, GPAM, GPER1, GPNMB, GPR155, GPRC5A, GPRIN2, GREB1, GRIA2, GRIK2, GRIP1, HAGHL, HAPLN3, HDAC9, HES1, HES6, HEY1, HLX, HMGA1, HOXA13, HOXB3, HOXC13, HPD, HPGD, HS3ST3B1, HSD11B1L, HSPA2, HSPB6, HSPBP1, HTR3A, HYAL1, ICAM5, ID1, ID2, ID3, IGFBP3, IL1R1, IL6R, IMPA2, INHBE, INKA2, INPP4B, INSIG1, IRS1, IRS2, ISOC2, ITGA1, ITGA5, JOSD2, KANK3, KCNA6, KCND2, KCNH2, KCNH3, KCNV1, KDM4B, KISS1R, KLF15, KLF9, KLHL29, KLK1, KLK15, KLK2, KLK3, KLK4, KYAT1, LAMC3, LBH, LCP1, LGI3, LIN7A, LIX1, LPAR3, LPP, LRATD1, LRFN5, LRG1, LRP1B, LRRTM4, LUM, LUZP2, MAN1A1, MAP1B, MARCKSL1, MAST1, MATN2, MBOAT1, MBOAT2, MCCC2, MEGF10, MESP1, METTL25, MFSD6, MID1IP1, MLPH, MMP14, MMP16, MMP17, MTHFD2, MYBL1, MYC, MYDGF, MYEOV, MZT2B, NAALADL2, NAV3, NCAM2, NCMAP, NDST3, NDST4, NDUFS8, NEK5, NEURL1, NHLRC3, NHP2, NKAIN2, NKD2, NKX3-1, NMB, NOS3, NPAS1, NPM3, NPNT, NR3C1, NR4A2, NRP1, NRXN1, NRXN3, NT5DC3, NTNG1, NTRK2, NWD2, NXPH1, OAS3, OPLAH, PARP14, PAX1, PBX3, PCDH11X, PCDH11Y, PCDH17, PCDH19, PDE1A, PDE9A, PDIA5, PER1, PER3, PEX10, PFKFB3, PGM5, PHACTR1, PHKA1, PIK3AP1, PIM2, PLD6, PLIN4, PNCK, POPDC1, POPDC3, PPFIA2, PPFIBP2, PPM1J, PPP1R35, PPP3CA, PRKCH, PRKD1, PROCR, PRR15, PRR15L, PRR16, PRSS23, PRUNE2, PTCHD1, PTGER4, PTHLH, PTPRJ, PXDN, PYCR1, PYGL, RAB27B, RAB3A, RAB3B, RABAC1, RADIL, RANBP2, RANBP3L, RAP2B, RARRES2, RASA3, RASD2, RASGRP2, RASSF8, RBM47, RCAN3, RCBTB2, RCN3, RELN, RETREG1, RGS2, RHBDL1, RHBDL3, RHOBTB3, RHOF, RIMS1, RNASE1, RNASET2, RNF103, RNF145, RNF43, ROBO2, RORB, RPAP2, RPUSD1, RUMY1, RUMY2, RUMY4, RUVBL2, SCAMP5, SCARF2, SCD5, SEC31B, SELENBP1, SEMA3C, SEMA6A, SERPINE2, SERPINI1, SGCZ, SH2D5, SI, SLC16A4, SLC16A7, SLC1A5, SLC25A1, SLC25A22, SLC39A8, SLC3A2, SLC41A2, SLC45A3, SLC4A10, SLC4A8, SLC7A5, SLC7A8, SLFN5, SMIM29, SMPD3, SNCG, SOCS2, SOD3, SORBS2, SPACA6, SPAG4, SPATC1L, SPDEF, SPHK1, SRRM4, ST3GAL6, STAB1, STARD8, STEAP1, STEAP3, STON1, STXBP4, SYT4, SYTL2, TAF4B, TENM1, TENT5C, TERT, TESC, TEX19, TGFBR3L, TGM2, TLE4, TLL2, TLNRD1, TMC6, TMEFF2, TMEM120A, TMEM121, TMEM53, TNS3, TP53INP1, TPD52, TRDN, TRIM36, TRPS1, TSC22D3, TSLP, TSPAN12, TSPAN33, TSPOAP1, TTC7B, TULP2, TYSND1, UBALD1, UBAP1L, UBE2S, UNC13A, USP43, UTS2B, VAMP1, VCAN, VCX, VCX3A, VCX3B, VCY, VCY1B, VILL, VPS13B, WIPF3, WIPI1, WNT10B, YIF1B, ZBTB16, ZBTB45, ZFP3, ZNF117, ZNF224, ZNF235, ZNF358, ZNF385B, ZNF524, ZNF594, ZNF596, ZNF606, ZNF804A, ZNF852, ZNHIT2
Column: NIHMS2138842-supplement-Supp_Table-1_1.xlsx-Sheet1-SYMBOL

Genes (597): AASS, ABCC8, ABCD1, ABRACL, ABTB1, ACADL, ADAM32, ADCK5, ADGRB1, ADGRB2, ADORA2A, ADPRM, ADRA1A, AFF3, AGPAT2, AHDC1, AHRR, AIDA, AKAP12, ALDH16A1, ALKBH7, AMDHD2, ANKRD29, ANKRD9, ANTKMT, APLN, AQP1, ARHGAP45, ARHGEF16, ARHGEF40, ARL4A, ARMC12, ARMC5, ARRDC3, ARSA, ARSK, ATAD2, ATG4D, ATP13A2, AURKAIP1, AZGP1, BAD, BAMBI, BARX1, BASP1, BBC3, BBLN, BCAM, BCAR1, BCL3, BICDL1, BMF, BOLA1, BORCS6, BTG1, C17orf107, C18orf32, C19orf81, C1orf21, CA8, CACTIN, CBLC, CBLL1, CCDC102A, CCDC124, CCDC85B, CCDC88B, CCNG2, CCNO, CDC34, CDCA7L, CDH2, CDH6, CDKN1C, CDKN2B, CEP120, CEP126, CFAP69, CHKA, CHMP6, CHST12, CILP2, CITED2, CLDN12, CLDN3, CLEC11A, CLGN, CLMN, CLPP, CNFN, COL6A2, COL9A3, COMTD1, CORO1B, COX5A, COX5B, CPAMD8, CRAT, CRB3, CRISPLD1, CROCC, CSGALNACT1, CSK, CSNK1G2, CSRNP1, CSRNP3, CTAG1B, CTAG2, CTBP1, CTSD, CTXN1, CYP1A1, CYP1A2, CYP1B1, CYP4F22, CYP51A1, DAPK3, DBN1, DBP, DCAF15, DDAH2, DDT, DDTL, DDX54, DEGS1, DHRS3, DIPK1B, DLX3, DMD, DMRTA1, DNAH11, DNPH1, DOCK4, DOHH, DPM3, DPP7, DUSP23, DUSP4, DYNC2I2, DYRK1B, E4F1, EAF2, EDC3, EFHD1, EGFL7, EGR1, EGR3, EHD1, ELL2, ENPP1, EPHA5, EPHA7, EPN1, EPS8L2, ERRFI1, ESRRA, ETS2, ETV5, EVI5L, FAAP20, FAM222A, FAM3A, FAM50B, FAT2, FBLL1, FBXL15, FBXL16, FBXL19, FBXW5, FGD4, FHL1, FIBIN, FKBP5, FKBP8, FLYWCH1, FLYWCH2, FMO4, FNDC10, FOS, FOXN4, FOXO6, FRMD3, FST, FYB2, FZD7, GABRE, GAK, GALK1, GALNT2, GALNT3, GAS2L1, GDF15, GIPC1, GLDN, GLI2, GLTPD2, GNA11, GNB2, GPC1, GPM6B, GPR137C, GPT, GPX1, GRAMD1A, GREB1, GRIN1, GRIN2D, H1-10, H2AC18, H2AC25, H2AX, HAGHL, HBQ1, HCN2, HDGFL2, HELZ2, HERC3, HERC5, HES4, HEXD, HK2, HMG20B, HOMER2, HOMER3, HOXC12, HPGD, HS6ST2, HSPA1A, HSPA2, HSPB1, HSPB6, HSPG2, HTR7, IER5L, IGFBP3, IL6R, INPP4B, INTS1, IQCB1, IRF2BP1, IRF2BPL, IRX5, ISG15, ISYNA1, ITGA3, JAG1, JOSD2, KCNH2, KCNN2, KIF5C, KITLG, KLC3, KLF15, KLF3, KLF7, KLF9, KLK2, KLK3, KLK4, KSR2, LAGE3, LAMA3, LAMC1, LBH, LDLRAD4, LLGL1, LMO4, LMTK1, LMTK3, LPAR3, LRFN5, LRP10, LRP3, LRRC45, LSM7, LSR, LZTS2, MACROD1, MAFB, MAFF, MAML2, MAOA, MAP1B, MAP1S, MAP2K2, MAP3K10, MAP3K5, MAP4K2, MAPK4, MAPK8IP2, MBOAT2, MED16, MEGF6, METTL26, MFSD2A, MICAL2, MID1IP1, MMP17, MMP23B, MOSPD3, MPC2, MPG, MROH6, MRPL12, MRPL41, MRPS34, MTFP1, MTLN, MXD4, MYDGF, MYH3, MYLIP, MYO10, MYO1E, MYOF, MZT2A, MZT2B, N4BP3, NAMPT, NAP1L3, NAPRT, NAT1, NAT14, NCK2, NDRG4, NDUFAB1, NDUFB7, NDUFC2, NDUFS6, NDUFS7, NEDD4L, NEURL1, NFATC1, NGRN, NHP2, NICOL1, NINL, NKX2-5, NME3, NMU, NNMT, NOS3, NOSIP, NOTCH1, NOTCH3, NOXA1, NR2F1, NR3C2, NRXN2, NT5C, NUBP2, NUDT8, NXPE3, OSBPL10, OTULINL, PAK4, PALM, PANX2, PAX9, PAXX, PCDH10, PCSK1N, PCSK4, PDE9A, PDIA5, PDZRN3, PEPD, PER1, PEX39, PGAP6, PGLYRP2, PIAS4, PIN1, PINK1, PIP5K1C, PITPNM2, PITX1, PLA2G5, PLEKHG4B, PLEKHH3, PLIN3, PLPPR2, PLXNB2, PMAIP1, PML, PNPLA6, POLD1, PPDPF, PPFIBP2, PPM1K, PPP1R14C, PPP1R16A, PPP1R26, PPP1R35, PPP1R37, PRICKLE1, PRKCH, PRMT2, PROB1, PROKR1, PRR15, PRR15L, PTCH1, PTGER4, PTH2, PTPRJ, PWWP2B, RAB24, RAB40C, RAB43, RABAC1, RAI2, RARB, RASEF, RASSF7, RBM38, RBM42, RELL1, RGS19, RGS4, RHBDL1, RHOBTB3, RHOD, RHOF, RHOT2, RHOU, RNF208, RNPEPL1, ROBO1, ROBO2, ROR1, RPL8, RPLP1, RPP25, RPUSD1, RRBP1, RTN4, RTN4R, RTN4RL1, SACK1H, SAMD5, SAPCD2, SBNO2, SCAF1, SDF2L1, SDHAF1, SECTM1, SELENOH, SELENOM, SEMA3C, SEMA3D, SEMA7A, SERTAD1, SESN1, SGK1, SHKBP1, SIGIRR, SLC15A2, SLC16A3, SLC25A1, SLC25A10, SLC26A1, SLC26A11, SLC26A3, SLC29A4, SLC33A2, SLC36A1, SLC36A4, SLC39A3, SLC39A4, SLC44A5, SLC52A2, SLC67A1, SLC75A1, SLCO2A1, SMIM14, SOCS2, SORBS1, SORBS3, SP8, SPATA13, SPATC1L, SPINK5, SPRY4, SPSB1, ST14, ST3GAL1, STBD1, STEAP1, STEAP1B, STEAP2, STK11, STK39, STUB1, SYBU, SYTL2, TAS1R3, TBC1D32, TBC1D8, TBCEL, TCAF2, TCF4, TEDC1, TELO2, TENT5C, TEX15, TFCP2L1, TGFB1, THSD7A, THUMPD2, TIGD5, TINAGL1, TIPARP, TJP3, TLE2, TLE5, TLL1, TLNRD1, TLX2, TM7SF2, TM9SF1, TMC6, TMCC3, TMEM102, TMEM121, TMEM160, TMEM164, TMEM175, TMEM220, TMEM223, TMPRSS2, TMT1A, TMUB1, TNFRSF11B, TNFRSF12A, TNFRSF18, TNFSF4, TP53I11, TP53I13, TPGS1, TPM1, TPRA1, TRIM13, TRIM35, TRIM36, TRIR, TSC22D3, TSC22D4, TSPAN12, TSPO, TTYH3, TUSC1, TUT7, TWIST1, UBE2S, UBTD1, UBXN6, UGDH, ULBP1, UNC5B, UPB1, USP43, USP54, VASN, VAV3, VGF, VPS51, VWA1, VXN, WDR18, WDR24, WFS1, YDJC, ZBTB1, ZBTB16, ZBTB25, ZFPM1, ZNF205, ZNF219, ZNF358, ZNF414, ZNF428, ZNF467, ZNF497, ZNF524, ZNF579, ZNF598, ZNF688, ZNF768, ZNF787, ZNF804A, ZNF821, ZNF837, ZNF865, ZNG1B, ZNHIT2, ZSWIM4
Column: NIHMS2138842-supplement-Supp_Table-1_6.xlsx-Sheet1-SYMBOL

Genes (485): AASS, ABCC8, ABCD1, ABRACL, ABTB1, ACADL, ADAM32, ADCK5, ADGRB1, ADGRB2, ADORA2A, ADPRM, ADRA1A, AGPAT2, AHDC1, AIDA, ALDH16A1, ALKBH7, AMDHD2, ANKRD29, ANKRD9, ANTKMT, AQP1, ARHGAP45, ARHGEF16, ARHGEF40, ARMC12, ARMC5, ARRDC3, ARSA, ATG4D, ATP13A2, AURKAIP1, AZGP1, BAD, BARX1, BASP1, BBC3, BBLN, BCAM, BCAR1, BICDL1, BOLA1, BORCS6, BTG1, C17orf107, C18orf32, C19orf81, CA8, CACTIN, CBLC, CBLL1, CCDC102A, CCDC124, CCDC85B, CCNG2, CCNO, CDC34, CDCA7L, CDH2, CDH6, CDKN1C, CDKN2B, CEP120, CFAP69, CHST12, CILP2, CITED2, CLDN12, CLDN3, CLEC11A, CLPP, CNFN, COL6A2, COL9A3, CORO1B, COX5A, COX5B, CPAMD8, CRAT, CRB3, CRISPLD1, CROCC, CSGALNACT1, CSK, CSNK1G2, CSRNP3, CTAG1B, CTAG2, CTBP1, CTSD, CTXN1, CYP4F22, CYP51A1, DAPK3, DBN1, DBP, DCAF15, DDAH2, DDT, DDTL, DDX54, DEGS1, DHRS3, DIPK1B, DMRTA1, DNPH1, DOHH, DPM3, DPP7, DUSP23, DUSP4, DYNC2I2, DYRK1B, E4F1, EAF2, EFHD1, EGFL7, EGR3, EHD1, ENPP1, EPHA5, EPHA7, EPN1, ESRRA, ETS2, ETV5, EVI5L, FAAP20, FAM3A, FAM50B, FAT2, FBLL1, FBXL15, FBXL16, FBXW5, FHL1, FKBP8, FLYWCH1, FLYWCH2, FMO4, FNDC10, FOS, FOXO6, FRMD3, FYB2, FZD7, GABRE, GAK, GALK1, GALNT2, GALNT3, GAS2L1, GDF15, GIPC1, GLDN, GLI2, GLTPD2, GNA11, GNB2, GPM6B, GPR137C, GPT, GPX1, GRAMD1A, GRIN1, GRIN2D, H1-10, H2AC18, H2AC25, H2AX, HAGHL, HBQ1, HCN2, HDGFL2, HELZ2, HERC3, HERC5, HES4, HEXD, HK2, HMG20B, HOMER3, HOXC12, HPGD, HS6ST2, HSPA1A, HSPB1, HSPB6, HSPG2, HTR7, IER5L, IGFBP3, INPP4B, INTS1, IQCB1, IRF2BP1, IRX5, ISYNA1, ITGA3, JOSD2, KCNH2, KCNN2, KIF5C, KLF3, KLK4, KSR2, LAGE3, LBH, LDLRAD4, LLGL1, LMO4, LMTK1, LMTK3, LRFN5, LRP10, LRP3, LRRC45, LSM7, LSR, LZTS2, MAFB, MAFF, MAML2, MAOA, MAP1S, MAP3K10, MAP3K5, MAP4K2, MAPK4, MAPK8IP2, MED16, METTL26, MFSD2A, MID1IP1, MMP23B, MOSPD3, MPC2, MPG, MROH6, MRPL12, MRPL41, MRPS34, MTFP1, MTLN, MYDGF, MYH3, MYLIP, MYO1E, MYOF, MZT2A, MZT2B, N4BP3, NAMPT, NAP1L3, NAPRT, NAT14, NCK2, NDRG4, NDUFAB1, NDUFB7, NDUFC2, NDUFS6, NDUFS7, NFATC1, NGRN, NHP2, NICOL1, NINL, NKX2-5, NME3, NMU, NNMT, NOS3, NOSIP, NOTCH1, NOTCH3, NOXA1, NR2F1, NR3C2, NRXN2, NT5C, NUBP2, NUDT8, NXPE3, PAK4, PALM, PANX2, PAX9, PAXX, PCDH10, PCSK1N, PCSK4, PDE9A, PDIA5, PDZRN3, PEPD, PGAP6, PGLYRP2, PIAS4, PIN1, PINK1, PIP5K1C, PITPNM2, PITX1, PLA2G5, PLEKHG4B, PLIN3, PLPPR2, PLXNB2, PMAIP1, PML, PNPLA6, POLD1, PPDPF, PPFIBP2, PPM1K, PPP1R14C, PPP1R16A, PPP1R26, PPP1R35, PPP1R37, PRICKLE1, PRKCH, PRMT2, PROB1, PRR15, PTCH1, PTH2, PWWP2B, RAB24, RAB40C, RAB43, RABAC1, RAI2, RASEF, RASSF7, RBM38, RBM42, RELL1, RGS4, RHOD, RHOF, RHOT2, RNPEPL1, ROBO1, ROBO2, RPL8, RPLP1, RPUSD1, RRBP1, RTN4, RTN4R, RTN4RL1, SACK1H, SAMD5, SAPCD2, SBNO2, SCAF1, SDF2L1, SDHAF1, SELENOH, SELENOM, SEMA3C, SEMA3D, SERTAD1, SESN1, SHKBP1, SIGIRR, SLC15A2, SLC16A3, SLC25A1, SLC25A10, SLC26A1, SLC26A11, SLC26A3, SLC29A4, SLC33A2, SLC36A1, SLC36A4, SLC39A3, SLC39A4, SLC44A5, SLC52A2, SLC67A1, SLC75A1, SMIM14, SORBS3, SP8, SPATC1L, SPINK5, SPRY4, SPSB1, ST14, ST3GAL1, STBD1, STEAP1B, STK11, STUB1, SYBU, SYTL2, TAS1R3, TBC1D32, TBCEL, TCAF2, TCF4, TEDC1, TELO2, TEX15, TGFB1, THUMPD2, TIGD5, TINAGL1, TJP3, TLE2, TLE5, TLL1, TLNRD1, TLX2, TM9SF1, TMC6, TMEM102, TMEM121, TMEM160, TMEM175, TMEM220, TMEM223, TMPRSS2, TMT1A, TMUB1, TNFRSF11B, TNFRSF12A, TNFRSF18, TNFSF4, TP53I11, TPGS1, TPM1, TPRA1, TRIM13, TRIM35, TRIR, TSC22D3, TSC22D4, TSPAN12, TSPO, TTYH3, TUSC1, TUT7, UBE2S, UBTD1, UBXN6, UGDH, ULBP1, UNC5B, UPB1, VASN, VAV3, VGF, VPS51, VWA1, VXN, WDR18, WDR24, WFS1, YDJC, ZBTB25, ZFPM1, ZNF219, ZNF358, ZNF414, ZNF428, ZNF497, ZNF524, ZNF579, ZNF598, ZNF688, ZNF768, ZNF787, ZNF804A, ZNF821, ZNF837, ZNF865, ZNG1B, ZNHIT2, ZSWIM4
Column: NIHMS2138842-supplement-Supp_Table-1_8.xlsx-Sheet1-SYMBOL

Paper: PMC13037384
